Paper: PMC10806268 (part 153 of 167)
Source: Rummagene, which extracts columns of genes from supplementary tables. Genes are given as human symbols even where the study used another organism, and not in the table's order.

Column: mmc5.xlsx-h_all_v2022_1_Hs_symbols-Unnamed_1074
Genes (120): AAAS, ABCB1, AFAP1L2, AKNA, AMIGO1, APOL3, ASNSD1, ATAD3A, ATP5IF1, BANF1, BMP5, BNIP3, C1GALT1C1, CAMK1, CAMKMT, CAMSAP3, CBX8, CCL19, CDC73, CORO7, DNAAF2, ELP3, EPPK1, ERRFI1, FGF18, FOSL1, FZD9, GEMIN2, GMNC, GORASP1, GPR107, GPRC5B, H2BC12L, HCN3, IL20, IL26, IMPACT, IRF2BPL, ISL2, ITCH, ITGB1BP1, ITPRIP, KANSL3, KLK6, LIME1, MAP2K5, MAPK11, MED9, MIER2, NARS2, NDFIP1, NKX2-1, NLGN2, NLN, NOL8, NRXN3, NT5C3A, OBI1, PANK2, PHF14, PKD1, PKP4, PLCG1, PLXNA2, PMEPA1, PPEF1, PPP3R1, PRDM1, PRDM11, PRKACA, PRKCB, PSEN2, PTHLH, PTPA, PTPN9, PXN, PYM1, RAD51, RAN, RB1, RBM11, RBM8A, REN, RPS4Y2, SCUBE1, SDC4, SEMA7A, SGK1, SH2D1A, SLC35B4, SMARCE1, SNX4, SOCS2, SOD1, ST3GAL4, STAT2, SYDE1, SYNJ2BP, SYT1, TBC1D24, TFDP1, TGFBR1, TIGAR, TIMELESS, TMEM177, TNFSF18, TNNI3, TSHR, TSLP, TST, TUBAL3, UBA3, UBE2E1, UCN, UPF1, USP14, WWC3, XCL1, ZAP70, ZNF668

Column: mmc5.xlsx-h_all_v2022_1_Hs_symbols-Unnamed_1075
Genes (120): ABCB4, ACVR1B, ADTRP, AKIRIN2, APPL2, ARID1B, ARID4A, ASXL3, AVPR2, BCL10, BCL2L1, BEST2, BORA, C5, CALM3, CASP3, CASP6, CAV1, CCL21, CCNT1, CD84, CFLAR, CRCP, CTNNBIP1, CX3CL1, CYB5B, CYSLTR2, DGKZ, DIABLO, DNAJC3, EPB41L5, EPG5, EPPK1, F2RL3, FAM20C, GJA9, GPATCH3, H3C2, HESX1, HMBOX1, HMGA2, ITFG2, ITPRIP, JAM2, KCNT1, KDM4A, L3MBTL1, LCE6A, LIN28A, METTL8, MOSPD3, MRPL45, MRPL50, MUC7, NAA16, NAA40, NEUROG3, NIBAN2, PARP16, PCBP3, PCID2, PDGFD, PIGS, PIPOX, PKDCC, PKHD1, PLAA, PLK1, PLXNB1, POLR3D, PORCN, POU3F2, PPP3R2, PPP6C, PRKACB, PRKCE, PTPN11, RAB23, RAF1, RANBP2, RBM22, RHBDD2, RHPN2, RLN1, RNF112, RNF213, S1PR2, SDCBP, SELENOI, SFRP1, SHH, SHOX2, SLC12A5, SLC6A4, SNX3, SOD1, SORL1, SPINK7, STAT3, STEAP3, SYT4, TAF1, TBCCD1, TFDP2, TGFBR2, THRAP3, TLE1, TNNT1, TREM2, TRIM39, TRIM62, TSEN2, TTC3, UBASH3B, UBE2G1, USH2A, UTP4, ZC3H12A, ZFHX4, ZWILCH

Column: mmc5.xlsx-h_all_v2022_1_Hs_symbols-Unnamed_1076
Genes (119): ACE2, ACVR2B, ADAM12, AKIRIN1, ASAH2, ASH1L, ASXL1, ATF7IP, ATP6V1B1, AVPR1A, AXL, BARHL1, BCL11B, BHLHE40, BID, BMP7, CAMK1, CCM2, CHD8, CHPT1, CXCL12, DEGS1, DIXDC1, DNAAF2, DOK5, DST, ECHDC3, ELOVL7, FGF16, GATAD2B, GGTLC3, GMPR2, H3C3, H4C15, HAVCR2, HECW2, HIVEP3, HMBOX1, INTS5, KAT2B, KLF5, KMT2D, KNSTRN, LTV1, LYZ, MBD2, MTA3, NAA15, NDRG2, NDUFB11, NRXN1, ODAM, PEAK1, PIWIL2, PLA2G6, PLAUR, PLSCR1, PLVAP, PLXNA4, PLXNB3, POLA1, POLR3K, POU3F3, PPP1R9B, PPT1, PRNP, PRRT1, PSMB9, PSMC5, PSPC1, PTK2, PTPN1, RABEP2, RALB, RANGAP1, RAP2C, REG3A, RGN, RIPK1, RIT2, RNF8, RUNX2, SARNP, SDC4, SELENOK, SHH, SHOX2, SLC2A10, SLC30A6, SLC43A1, SMURF1, SMURF2, SNAI1, SOS1, SP1, SPTBN4, ST18, ST3GAL3, STK3, STRA6, SYT13, TAF4B, TFE3, TGFBR3, TJP2, TLE2, TLR9, TNNT2, TRIM27, TUB, TUBB1, UBE2G2, UTRN, YTHDF1, YY1AP1, ZCWPW1, ZNF185, ZNF335, ZNF665

Column: mmc5.xlsx-h_all_v2022_1_Hs_symbols-Unnamed_1077
Genes (118): ACTN4, AGBL2, AGTRAP, AIF1L, APPL2, ARPC4, ASXL3, ATP6V1B2, AVPR1B, AVPR2, BCL2L2, C5AR1, CACNA1C, CALM3, CALR, CAV1, CCND2, CCNT2, CD164, CD320, CDK5R1, CEP290, CEP295, CHST2, CLN6, CORO1B, CSRP3, CTAGE1, CX3CL1, DDX55, DENND1A, EFL1, ELMO2, FER1L5, FGG, FMN2, FXYD6, GFM2, GPSM3, H2AC18, HEATR1, HERPUD2, HMGA2, HS6ST1, ICE2, ISY1, KCNAB2, KCNH6, KDM5A, KIDINS220, KMT2B, KRTAP9-2, MAP9, MEAF6, MIB1, MRGBP, MSRB1, NDUFAF7, NLGN2, NRP2, NUDT15, PANK2, PAX2, PBK, PER2, PLA2G10, PLCD4, PLXNA1, PLXNA4, PMAIP1, PNN, POLB, POU3F4, PRKACG, PRKCD, PROC, PRPF38A, PSEN1, PSMD13, PTPRD, RAB1A, RADX, RAP1A, RBBP4, RC3H2, RLN2, SDCBP, SELENOS, SETDB2, SIAH2, SIX1, SLIT3, SNCA, SOX5, SPAST, ST8SIA1, STIM2, STK4, SYDE1, TAF5, TAL1, TAOK2, TBX20, TGIF1, TLE3, TLR1, TNFSF11, TNNT3, UBASH3B, UBE2H, UCKL1, USP17L24, VCP, ZFAND1, ZFP64, ZNF408, ZNF830, ZP4

Column: mmc5.xlsx-h_all_v2022_1_Hs_symbols-Unnamed_1078
Genes (120): AAAS, ABCF3, ACP3, ADGRB1, ALX1, AQP10, ARID1B, ARPC1A, ATP5F1D, BACH1, BCL3, CARF, CASP6, CAV3, CCAR1, CCDC25, CDH26, CHMP6, CXCL12, DCAF15, DISP3, DOCK7, DPF3, DPP10, EIF2B4, EMILIN2, ENTPD7, FANCM, FGA, FIGNL1, FOSL1, FUZ, FXYD4, GHRL, H2AC19, HDAC4, IL21, IL26, INAVA, ITM2B, KCNT1, KMT2D, LARP1B, LCE1F, LPIN3, LSM10, MACROH2A2, MFRP, MRPL39, MYADM, NCK2, NECAB2, NEXN, NMRK1, NRP1, NUP85, OPN1MW2, PAX5, PHKG1, PIP4K2C, PLA2G4C, PLXNA2, PML, POLD1, POU4F1, PPP1R7, PPP2R5B, PPP3CA, PRC1, PRKCQ, PSEN2, PTPN11, PTPRC, PTPRF, RAB11A, RAC1, RAP1GAP, RBBP4, RBBP7, RBM15, RGS5, RGS8, RNF20, RP1L1, RUNX1, SAP30L, SDC4, SEC14L1, SFRP2, SHANK3, SIRPG, SIX3, SLC25A32, SLC2A10, SLC30A3, SLIT2, SNAI2, SOD1, SOX9, SPG7, SPHK2, SQSTM1, SSH2, STK11, TAF13, TARBP2, TBC1D24, THRA, TLE4, TLR2, TMPRSS3, TOP1, UBE2I, USP17L5, VDAC1, WWC3, ZC3H12A, ZDHHC11, ZMIZ1, ZNF696

Column: mmc5.xlsx-h_all_v2022_1_Hs_symbols-Unnamed_1079
Genes (118): AAAS, ACSF2, AOC3, ARHGAP15, ARHGEF39, BCL11B, BLK, BMI1, BST1, CAMK2A, CASP8, CCN6, CD244, CDA, CDK5RAP2, CLPTM1L, COL18A1, CPXM1, CREB3L2, CYP39A1, DIRAS3, DPF3, DYRK2, EIF2B3, EIF3C, ELMO2, FBXW7, FHOD3, G6PC2, GGNBP2, GPR84, HCN3, IL20RA, IPO4, ITM2A, KCNH6, KHSRP, KRTAP13-3, LMO3, LMO4, LONP1, MBD5, MTA3, MYADM, MYO1G, NIBAN2, NLGN4X, NR2E1, NTN1, NUDT15, PAX6, PHKG2, PIP5K1A, PLEKHO2, POLD2, POLR2A, POU4F2, PPARA, PPP3CB, PRF1, PRKCE, PSMD10, PTPRG, PTPRJ, RAB25, RAC2, RAD18, RAP1GDS1, RAP2A, RBBP5, RDH16, S1PR5, SAP30L, SAV1, SCIN, SDCBP, SELENON, SEMA6A, SERPINB12, SH2D2A, SHFL, SIRPG, SKIL, SLC12A5, SLC22A16, SMARCA4, SMPD3, SNAP23, SOBP, SOD2, SOX10, SPEF2, SPOCK1, SPSB1, STIM2, TBCA, TBX1, THRB, TLR4, TMUB1, TNIP3, TP53BP1, TRIB3, TRPA1, TRPV4, TULP3, TWNK, UBE2L3, UBTFL1, ULK4, VGF, WDR70, WRAP53, YEATS4, YTHDC1, ZNF267, ZNF552, ZYX

Column: mmc5.xlsx-h_all_v2022_1_Hs_symbols-Unnamed_1080
Genes (117): ANGEL2, APOL1, AVP, BACH2, BAD, BMP1, BMP2, BTC, CACHD1, CALCR, CAV3, CCR2, CDCA7L, CHRDL1, CHST3, CSRNP2, DOCK7, DOK5, DPP10, EIF2B2, EIF3D, EPB41L4A, ERAP1, FAM3B, FANCL, FBXL14, FOXRED1, GTPBP2, HECW2, HMGA2, IL20RA, IL33, ITFG2, KBTBD8, KLF10, KRTAP9-1, LGALS14, LIMD1, LIN28A, LMF1, LRFN2, MAP4K4, MAP6D1, MAPKAPK5, MARK4, MATR3, MAVS, MESP1, MYO1G, MYOCD, NDEL1, NIBAN2, NLRC5, NPHS2, NPS, NR4A3, NSDHL, PCIF1, PHACTR4, PHF10, PIH1D1, PIK3C2A, PLA2G10, PLPP2, PLXNB1, POLE, POLR2B, PPP1R15B, PPP3CA, PREX1, PRKCA, PROK2, PROM1, PROS1, PTPN14, PTPRM, PTX3, RAC3, RAD21L1, RAP2B, RARA, RBL1, RBM17, RBM23, RIOK2, RNLS, SALL4, SERPINB11, SIGLEC5, SLC25A32, SLC7A5, SOCS1, SOX11, SOX4, SPTA1, STYK1, SUV39H2, TARS2, TBP, TBX2, TET1, TEX101, TMSB10, TNF, TNN, TPM1, TRAF1, TRIM39, TRPC7, TRPV1, UBA52, UBE2N, YEATS4, YOD1, ZBTB3, ZBTB7A, ZNF566

Column: mmc5.xlsx-h_all_v2022_1_Hs_symbols-Unnamed_1081
Genes (119): ACP4, ACTA1, ACVR2A, ADAM12, ADGRB1, AKIRIN2, ALDH1A2, ANO1, ANO8, API5, ARHGEF2, BDKRB2, BOK, CALR, CAMK2A, CAV1, CCND1, CDK10, CHST10, CPEB4, CXCL16, CXCR4, DENND1C, DIP2B, DLK2, DMRTC2, DPF3, E2F8, EIF2B5, ELL, FBXW7, FERMT1, GOPC, GPSM3, HCN3, HYAL2, IL20RB, IQGAP1, KLF7, KLHL42, KRTAP4-7, LGMN, LGR4, MAPKAPK5, MBTPS2, MED29, MNS1, MPPE1, MRPL43, MSL2, NAA60, NDRG4, NKX2-1, NOL3, OR4F29, PAPLN, PARL, PARVG, PAX9, PICK1, PIK3C2B, PKMYT1, PLAAT4, PLPP3, PLXNB3, POLE2, POLR2G, POU4F3, PPAT, PPP2R3C, PPP5C, PRKCB, PRKCG, PRKCZ, PRKD1, PTAFR, PTEN, PTK6, PTPRN, PTPRO, RAG1, RANBP3, RARRES2, RBL2, SACK1D, SART1, SCX, SELE, SEPTIN4, SERPINF1, SIM2, SIX1, SLC2A10, SLC38A1, SLC4A9, SP1, SPCS3, SPHK2, SPTBN1, ST6GAL1, SYK, TAGLN2, TBX5, TCEA1, TCIM, TNKS, TNP1, TPM2, TRAF2, TRIM14, UBB, UBE3A, WFS1, ZDHHC18, ZFAND1, ZNF212, ZNF248, ZNF529, ZNF703

Column: mmc5.xlsx-h_all_v2022_1_Hs_symbols-Unnamed_1082
Genes (117): ABCD3, ABTB1, ADAM17, AGPAT4, APLN, ARHGAP19, ARV1, ASH1L, AXL, BBS1, BCL2, BECN1, BMP5, CACHD1, CALR, CAV2, CAV3, CCNA2, CCNG1, CDC14B, CDHR5, CDT1, CEP76, CHST15, CLSPN, CSRP3, CYCS, DAGLA, DDRGK1, DNAJA3, ERBIN, F11R, FZD5, HAND2, HEPH, IMPACT, ISLR2, ITLN1, KLHL8, KRTAP10-5, LINS1, MAFK, MAN1C1, MARVELD3, MED25, MEIS3, MIB1, MICALL2, NHERF1, NIPA2, NLGN4X, NOL3, NR2E1, P2RY13, PCID2, PENK, PID1, PIGL, PIK3C2G, POLG, POLR2M, POLRMT, POU5F1, PPP3CA, PPP6C, PRDM14, PRKAA1, PRKCH, PRND, PRSS1, PTGDR, PTPRN2, PTPRS, RAB34, RAG2, RAPH1, RASA1, RB1, RINT1, RIPPLY1, RNF135, RUNX1, RYK, SELP, SERPINA6, SERPINB7, SFRP1, SIX1, SKI, SLC38A1, SLX9, SOX17, SPI1, SPTBN4, SRC, ST6GAL2, SUMO1, SYNJ1, SYNJ2BP, TBXA2R, TET2, THAP11, TP53, TPM3, TRAF3, TRIM62, TRPV6, TUSC3, TYRO3, UBC, USP2, WRAP53, WWOX, ZC3H12A, ZNF350, ZNF671, ZNRF3

Column: mmc5.xlsx-h_all_v2022_1_Hs_symbols-Unnamed_1083
Genes (118): ABCD4, ABCE1, ADAM19, ADIPOQ, AHNAK, AMBRA1, ASAH2B, AVPR1A, BARD1, BBS2, BCL2, BDH2, BDNF, BLTP1, BTBD18, CAMK2B, CARMIL1, CAV3, CCKBR, CD1C, CPAP, CRIPTO, CYP3A43, DGAT1, DPF1, DUOX1, ELP6, FBXW10, GAR1, GPR84, HAP1, HMCN1, IL21, IL26, INTS14, IRS2, JADE1, JAGN1, KDM5A, LATS1, MADD, MAP3K14, MIS18BP1, MLST8, MTA2, MYH14, NAT10, NCBP3, NCOA4, NOLC1, NPRL3, ONECUT2, PBK, PBX1, PDE2A, PDHX, PER1, PHIP, PIGB, PIGO, PIK3C3, POLH, POU5F1B, PPP1R10, PPP1R16A, PRDM9, PRKG1, PRSS2, PTCH1, PTGDS, PTK7, PTPN3, PTPRZ1, RANBP10, RASGRF1, RASL11B, RCC1L, RELA, SAMSN1, SCYL3, SELE, SEMG1, SERPINB10, SETD6, SH3RF1, SHCBP1L, SIX3, SKIL, SLC1A3, SLC25A12, SLC44A4, SLC7A14, SMPD3, SORCS2, SPINK1, SPP1, SRD5A1, ST6GALNAC1, STC2, TAF7, TCF4, TIMELESS, TOP1, TPM4, TPR, TRAF5, TREM2, TRIM66, UBA1, UCHL1, UCN, VMP1, VNN1, WNT5A, ZCRB1, ZFHX4, ZNF613, ZNF749

Column: mmc5.xlsx-h_all_v2022_1_Hs_symbols-Unnamed_1084
Genes (117): AARSD1, ACTL6A, ALDH18A1, ANO8, APOLD1, ASXL2, ATAT1, BANK1, BAX, BMP2, BMP6, CAMK1G, CAV1, CBL, CCNL2, CDCA8, CDON, CKMT1A, CLEC6A, CLMN, COXFA4L2, CRLF2, CSAD, DCP1A, DISP3, DLG5, DPF2, EHMT1, EP400, FBXL19, FERMT1, GAL3ST1, GMCL1, GORAB, IL20RA, KCNK5, KRTAP5-8, KYNU, LMO3, MAP3K7, MAP6D1, MNS1, MPIG6B, MYOM1, NANOG, NCOA3, NDEL1, NECTIN1, NIPA2, NMI, NR2C1, OGT, PBXIP1, PDGFD, PDLIM2, PF4, PIK3CA, PIK3R3, PIP4P2, PIP5K1A, PNPT1, POLB, POLR2D, PRB3, PRDM11, PRDM12, PRKCE, PRKCI, PRSS22, PRSS3, PTGER1, PTK7, PTN, PTPN6, RAP2B, RASGRF2, RBM27, REL, RHOU, RNASE7, RNF8, RTN4R, S100A4, SCG2, SELP, SETD5, SETDB1, SKI, SLC14A2, SLC30A10, SLC4A7, SLCO1C1, SLITRK6, SMPD1, SPHK1, SPINT1, SRC, SRD5A2, ST3GAL1, SULF2, TCF3, TMEM127, TMEM67, TP53, TP63, TPR, TRAF6, TRAPPC11, UBA7, UCHL3, UNK, VAV1, WFDC8, WNT7A, YJU2B, ZFYVE21, ZNF17

Column: mmc5.xlsx-h_all_v2022_1_Hs_symbols-Unnamed_1085
Genes (115): ACTR5, ACVRL1, ADM2, AIG1, AJAP1, AMBRA1, AP1AR, AVP, BAK1, BATF3, BBS1, BBS7, BFSP2, BRAF, BRCA1, CALB2, CAV2, CBLB, CBX8, CCNB2, CCND3, CD1D, CLPB, CNTN5, COL18A1, CPEB4, CST7, EZR, FBXL8, FIP1L1, FOXP3, FXR1, GMCL2, GRHL2, IFT56, IGSF9, IL20RB, IQANK1, KAT6A, MASP1, MBTPS1, MCOLN1, MKKS, MOV10L1, MRGBP, MYOT, NECTIN2, NLGN2, NOG, NR2C2, NRIP1, OTUD5, PARP14, PERP, PF4V1, PIGG, PIK3CB, POFUT3, PRKCZ, PRKD1, PSMG2, PTGER2, PTPN3, PYGL, RAB33B, RARA, RB1, RELA, REST, RIPK1, RNF126, RPGR, RPL36A, RTN4R, RUNX3, RUVBL1, S100A7, SEC24D, SEMA3F, SENP2, SGPL1, SHTN1, SKIL, SLC16A1, SLC30A10, SLC4A11, SLC4A4, SLC5A6, SLCO5A1, SNAI1, SOCS3, SPATA7, SPIRE1, SRC, ST3GAL2, TARBP2, TBPL1, THAP1, TMEM14B, TMEM163, TP53I13, TP73, TPT1, TRAPPC1, TRERF1, TRIM51, TRPC1, UBE2A, UFD1, VSIR, WNK1, WNT4, YWHAG, ZNF555, ZSWIM5

Column: mmc5.xlsx-h_all_v2022_1_Hs_symbols-Unnamed_1086
Genes (118): ACTG2, ADGRV1, ANKRD53, ANP32E, ARPC4, ATP5F1E, ATP7B, ATP8B2, B3GNT9, BBS1, BCR, BMP2, BMP2K, BMP4, BRAF, C15orf62, CAMK2N2, CAMP, CBFB, CCND1, CCNE2, CD2, CDCA8, CFP, CPNE3, DHFR, DNAJA4, DNAJC10, ELOVL1, ELOVL2, EOMES, EPS15L1, ERBIN, FGFRL1, FOXJ2, GKAP1, GPAA1, HAMP, HES2, HJURP, HMGA2, HYAL2, IFT80, IL17RC, ITGB1BP1, JADE1, KDM3A, KRIT1, LAMB2, LIMS2, LRFN3, MAP1LC3B, MAPK7, MRPS21, NANOG, NLRC4, NOD2, NPL, NR2C1, PBK, PCDH8, PEX19, PHF12, PIM1, PKD2L1, POF1B, POLR2I, PPP2CA, PPP2R5B, PRF1, PRKAA1, PRKACA, PRPF18, PTGER4, PTPN2, RASA1, RELB, RELN, RET, RIPK1, RXFP1, RXRA, S100A8, SCARB2, SCGB1A1, SEH1L, SEMG1, SEMG2, SFXN3, SLC25A1, SNCA, SPAG9, SPECC1, SRD5A1, SSTR1, STARD7, SYDE1, TAOK1, TBX1, TECR, TICAM2, TMEM79, TNFSF11, TNFSF13, TNKS, TOMM22, TRAF2, TRIB3, TRPC3, UBA6, UBE2B, USP13, USP3, VIP, VMP1, WIPF3, YWHAZ, ZNF606

Column: mmc5.xlsx-h_all_v2022_1_Hs_symbols-Unnamed_1087
Genes (118): ACD, ACTN2, ACVR2B, AKAP1, ATAT1, AXIN2, BARX1, BBS2, BCL2, BECN1, BMP5, BRCA1, CACNA1A, CAMK2D, CCDC15, CCDC88A, CCND1, CCT3, CD38, CD3D, CD9, CDKAL1, CDS2, CHD8, DCSTAMP, DPF1, DTNBP1, ERGIC1, GFI1B, GOLGA8N, GPR87, GPR88, GPRC5A, IFIH1, IFT56, ITLN1, KAT6A, KDM3A, KLK7, KRTAP9-4, LAMTOR3, LMO3, LRRC7, MAGEF1, MAPK1, MPDU1, MPV17L2, MTMR2, NR1I3, NR2C2, NTN4, OCEL1, PDE4A, PEX2, PGC, PHF10, PIK3CD, PNPLA3, POU6F1, PPP2CA, PPP5C, PRCP, PRG2, PRKACB, PSMB4, PSMC1, PTGFR, PTGIS, PTPN6, QARS1, RETREG1, RFWD3, RGS8, RPL11, RRP1, S100A9, SELENOS, SEMA4G, SEMG2, SERPINH1, SF3A2, SLC22A4, SLC25A32, SLC4A2, SLC4A5, SMAD3, SNX6, SOCS1, SOD2, SSTR2, ST3GAL4, SYAP1, SYCE3, SYT13, TAFAZZIN, TERF2IP, TICRR, TIMELESS, TMEM100, TMEM107, TNFRSF14, TRAF5, TRIM21, TRIM27, TRIM52, TRPC4, UBE2D1, UMOD, UMODL1, UPF1, USP19, VIPR1, XRN1, ZBTB7B, ZDHHC7, ZFP2, ZNF75D, ZNF830

Column: mmc5.xlsx-h_all_v2022_1_Hs_symbols-Unnamed_1088
Genes (118): ACKR3, ADGRG1, APOLD1, ARAP3, ARPC1A, ARRB2, BAG5, BAK1, BBS2, BBS4, BCL10, BCL2L12, BCS1L, BEGAIN, BMP6, BRCA2, BRSK1, CALR, CAMK2G, CBLN1, CCNB3, CCNG1, CD80, CPNE1, CSMD1, DCAF6, DGCR8, DPM1, ELL, EOMES, FERMT1, GALR2, HAVCR2, IFT20, KIF18A, KLF4, MAP2K3, MAP2K4, MAP4K2, MAPK3, MCCC1, MESP1, METTL14, NAA25, NEGR1, NLGN2, NME2, NR1H4, NR4A3, PCK1, PDCD1LG2, PDE4B, PDE5A, PHB1, PIDD1, PIK3CG, PKN1, PLEKHA2, PODXL, PORCN, PPARA, PPP1R11, PPP2CB, PPP2R1A, PPP3CA, PRAMEF1, PRKAA2, PRKACG, PRKAR1A, PRKRA, PTH, PTPRC, RAB1A, RCVRN, RELA, REST, RFX3, RIPK2, RNF112, ROGDI, RPUSD4, RSAD2, S100A12, SERPINB7, SLC25A28, SLC38A2, SLC6A4, SLFN11, SMOC2, SMPD3, SNAI2, SOCS1, SORL1, SREBF1, SSTR3, STAB2, SYDE2, TCF7L2, TLR9, TMEM14B, TMEM59, TMPRSS15, TRAF6, TRPC5, TRPS1, TSC1, TUBA4B, UBE2D2, USP14, USP4, VIPR2, VSIR, WDR76, YTHDF1, ZC3H12A, ZFAND6, ZNF197, ZSWIM6

Column: mmc5.xlsx-h_all_v2022_1_Hs_symbols-Unnamed_1089
Genes (119): AACS, ACOT13, AGBL4, ANTXR1, AP1S2, ATP5MF, BAX, BCL2, BHLHA9, BMF, CABLES1, CACNA1B, CALM1, CAND1, CARD9, CBLN1, CCAR1, CCNL1, CCS, CD86, CDC23, CENPQ, CMC2, COPS2, CRIPTO, CSRP3, CWC22, DAGLA, DDOST, DNAJC10, DOCK7, DPM2, EXO1, FADD, FOXH1, FZD1, GPR88, GRHL2, INF2, KCNK10, LHX3, LRTM2, LUC7L, MAP2K5, MAPK7, MED25, MEIG1, MZT2B, NAA15, NETO2, NKX6-2, NOD2, NOP14, OTUD5, PDE5A, PER2, PEX5, PI4KA, PLXNA3, POR, POU1F1, PPARD, PPP3CB, PPP6C, PRAMEF2, PRKAA1, PRKACA, PRKAG2, PRKCZ, PRR5, PRSS8, PTCH1, PTGS2, PTPN11, RAB1A, RAB2A, RAD17, RET, RFC1, RGN, RGS2, RPS15, S100A13, S1PR2, SEMA6A, SERPINA1, SFXN3, SLC10A3, SMAD6, SMC1A, SMG8, SOCS3, SOX2, SPACA1, SPAG6, SPRR2A, SRGAP2C, SST, SSTR4, ST3GAL3, ST8SIA2, STAT1, TMEM204, TRIB3, TRMT10C, TRO, TRPC6, TRPV4, TSHZ3, TTK, UBE2D3, URI1, USP1, VSIR, WDPCP, ZBTB35, ZDHHC12, ZEB1, ZMIZ2

Column: mmc5.xlsx-h_all_v2022_1_Hs_symbols-Unnamed_1090
Genes (117): AP1G2, ATP5MJ, BCL2, BLOC1S4, BMP4, BMP6, BMX, BOK, BRSK2, BTRC, CACNA1C, CALM1, CAMP, CAPN3, CHD7, CHMP7, CIAPIN1, CNFN, CPAP, CSRNP3, DENND4C, DNAH3, DNAI2, DPAGT1, EFNA4, EIF2AK3, ELL3, ENY2, ERBIN, ETAA1, ETNK2, FGF23, FIBP, FZD4, HAMP, HM13, IL18R1, ITLN1, KIF20B, KLF4, KLK6, KNDC1, KRT20, KSR1, LARP6, LAS1L, LATS1, MAP2K4, MAP7, MCTP1, MYDGF, MYO19, NAA15, NECTIN1, NETO1, NOD2, NR1D2, PCK2, PDE4C, PI3, PI4KB, PITPNM3, PMEL, POMGNT2, PPARG, PPP2R1A, PPP4R4, PRKCA, PRNP, PSD2, PTGDS, PTPN6, QTRT1, RAB2B, RAB3A, RAD51, RBM47, RELA, RFX1, RGS4, RHOXF2B, RIOK3, RTN2, RUVBL1, S100B, SARS2, SFPQ, SLC5A6, SLC8A1, SMAD7, SNX4, SRPRB, SSTR1, SSTR5, STAT2, STRADB, SUPT4H1, TCF12, TEK, TEKT3, TFAP2D, TMEM165, TNFSF14, TNKS, TREM2, TRIM27, TRIP12, TRPS1, TSG101, TTN, TWF1, UBE2E1, UVRAG, VPS18, YJU2, YWHAB, ZNF732

Column: mmc5.xlsx-h_all_v2022_1_Hs_symbols-Unnamed_1091
Genes (120): ABCD3, ACTB, ADAM15, ALG14, AP1M1, B4GALT5, BANF1, BBOF1, BMP7, BRINP2, C5, CA2, CACNA1E, CACNA1I, CAPN2, CARD9, CARMIL1, CCL3L3, CD3E, CFHR1, CLDN1, CNOT9, CYP4F12, DDX60, DHX29, DIP2B, EAPP, FEZ2, FHOD3, FOXN1, FZD7, GAL, H6PD, HRK, HTRA1, IKBKG, IL26, ITPRIP, JRK, KIF9, KRTAP10-11, LANCL2, LPIN3, LRTM2, LYAR, MED1, MEIG1, METTL14, MICALL2, MIOS, MOB1A, MRPS22, NAA10, NAA50, NDC1, NLE1, NR4A3, PDE4D, PDGFC, PIP4K2A, PLSCR3, PPM1A, PPP3R1, PPT1, PRCC, PRKD1, PROC, PRPH2, PTGFRN, PTN, RAB3B, RAB5A, RAD51C, RBX1, RCC1L, REST, RFX2, RGS2, RHOU, RIF1, S1PR4, SAA1, SEBOX, SERPINB9, SFRP1, SFXN3, SGIP1, SGPL1, SH3BP5, SLC25A28, SLC25A31, SLC38A2, SLC4A1, SLC4A5, SLIT2, SORT1, SOX9, SSTR2, STAT1, STAT5B, SUPT6H, SYMPK, TCF15, TESK1, TMTC4, TNFRSF18, TREM1, TRIM24, TRIM41, TSG101, TUBA4A, UBE2G1, VCP, VPS35, WNT3A, WNT5B, ZBTB8B, ZNF430, ZNF484, ZW10

Column: mmc5.xlsx-h_all_v2022_1_Hs_symbols-Unnamed_1092
Genes (118): ACTB, ACTN2, ARID1A, ARMC5, BBS4, BMP7, BOD1, BSN, BTG1, BUB3, C6, CACNA1H, CAMK2N1, CAPN3, CASR, CCDC170, CER1, COLEC12, CRADD, DBF4B, DEFB109B, DGKI, EAF2, ECSCR, EDEM2, EIF3A, EVPLL, EXOSC4, EZR, FERMT1, FEZ1, FOXJ2, FZD8, GBA3, GPR173, GTPBP1, HCN3, HVCN1, IFITM1, IL33, IL36R, IMPACT, IP6K2, ISLR2, KIRREL1, KMT2E, LEFTY1, LPCAT2, MADD, MAGED4, MANEA, MAP2K1, MAPK1, MBL2, MFF, MIEF1, MIF4GD, MLLT10, MMP26, MRAP, MTMR9, MYOCD, NAV3, NEK4, NFKBIZ, NKX1-1, NLGN3, OVOL3, PBRM1, PDGFD, PIK3CD, PITPNA, PLOD3, PPARA, PPP1R15B, PRKACA, PSAPL1, PSMC5, PTPN11, RAB3IL1, RAB6A, RAD51B, RDX, RET, RFX3, RHEB, RNF216, ROCK2, RTBDN, SAG, SAP30, SCO2, SEH1L, SELENOK, SIDT2, SLC12A2, SLC25A28, SLC30A1, SLC30A5, SLC46A2, SLF2, SMPD3, SOX10, SSTR3, STAU1, SUPV3L1, TAF3, TENT5A, TF, TNFSF10, TSPY2, TUBA3C, UBE2G2, USP14, VPS52, YIPF5, ZFP69B, ZKSCAN3

Column: mmc5.xlsx-h_all_v2022_1_Hs_symbols-Unnamed_1093
Genes (118): ACSBG2, ACVR1, ADAMTSL4, ADIPOR1, ALG10, AMIGO1, ANGPTL8, ARHGAP18, ARHGAP24, ASAP3, ASF1B, ATXN1, ATXN2, AURKA, AVEN, AXIN1, AXIN2, BAIAP3, BMPR1A, BTK, CACNA1D, CACNA1G, CALCOCO1, CAPN1, CAPN2, CAV1, CAVIN2, CCNQ, CD3G, CHD7, CHRNA9, CLMP, CPEB4, DDX4, DMRTC1B, DNAJA3, DPF1, ECSCR, EIF3B, ENTPD5, EPC1, FEV, GALR2, GPR85, H2BC12, HAMP, IFT74, IL18R1, INAVA, IWS1, KLK10, KRT20, LCMT1, LGR4, LHX2, MAGEA9B, MAP2K2, MAPK3, MAPK8IP1, MBP, MIXL1, MOK, MPDZ, MRPL16, NDRG4, NLRP12, NRP1, NT5M, NYAP2, PABPN1, PCDH18, PIK3CG, PKLR, PKN1, PLOD3, POLD4, PPP2R5A, PRKCH, PROS1, PTPRC, RAB13, RAB40A, RAB4A, RAPGEF2, RELA, RFC2, RFX4, RIT2, RLN2, SCYL1, SELENOK, SETD5, SFTPD, SKOR2, SLC30A3, SLC4A9, SMPD1, SNX6, SP6, SPATA31C2, SPDYE14, SPI1, SSTR4, STK3, SUV39H1, TEAD1, TEAD2, TFAP4, TMEM67, TNFSF10, TRIM36, TTI2, TUBA4B, TUBB2A, TYK2, UBE2H, UBE2V1, VIM

Column: mmc5.xlsx-h_all_v2022_1_Hs_symbols-Unnamed_1094
Genes (117): ACTN2, ADAM9, AP3D1, APOBEC3B, ATF7IP, AURKB, AXIN2, BAX, BCL3, BCL6, BEX1, BMPR1B, BNC1, BRD3, BST1, CAPN3, CD36, CD46, CDC7, CDKL5, CHD7, CHRNA6, CLEC11A, DDIT4, DOCK10, EAPP, ECRG4, EIF3C, FANCI, FGF18, GPR68, HBB, HCFC1, IFT52, IL33R, IQGAP1, KAT8, KLHL1, KLHL25, KRTAP19-3, KRTAP4-8, LCE3D, LIMA1, LRP8, LSM2, LYAR, MAML3, MAP2K3, MBD5, METTL3, MLST8, MYADM, NHERF1, NLGN3, NR2F2, NRIP1, ODAD4, OTULIN, P2RX6, PAX8, PEAK1, PIGY, PKM, PLA2G1B, PLEKHA4, PPM1B, PPP2R5B, PRKDC, PRKRA, PRR7, PRTN3, PTK2, PUS7, RAB3A, RAB5A, RAC1, RAD51D, RBM38, REEP1, RET, RFC3, RFX5, RHBDD2, RIMS2, RUFY2, SCP2, SEC16B, SEMA4A, SHC1, SHISA7, SLC25A18, SLC46A2, SMPD2, SNN, SNX6, SPINK1, SSTR5, ST6GALNAC5, SULF2, SYNGAP1, TEAD4, TEDC2, TIGAR, TMCO1, TRIM5, UBE2I, UNC119, VIP, VSIG10, WDR82, WDR93, ZBTB8A, ZNF546, ZNF705D, ZNF736, ZNF853, ZSCAN16

Column: mmc5.xlsx-h_all_v2022_1_Hs_symbols-Unnamed_1095
Genes (118): ABCC8, ABCD3, ACTB, ADIPOQ, APOL5, APOM, ARHGEF5, ATG101, ATR, AZU1, BARD1, BCL6, BRAP, BRS3, BUB3, CACNB1, CAMK1D, CASP3, CD247, CD84, CDC45, CDKL1, CEP290, CLEC7A, CXCR4, EIF3D, ENC1, ENTPD4, EOMES, ESS2, EXD2, FGF17, FGGY, FOSL1, HAUS7, HES7, HIRA, ISYNA1, KAT2B, KCNK16, KIDINS220, KRTAP1-4, LCE3C, LGMN, LHX3, MAGED1, MAP2K5, MDK, MED18, MGAM, MUCL1, MYDGF, NLRC5, NSUN5, OR51E2, PANK1, PCNA, PICALM, PLA2G2A, PRAMEF22, PRKCA, PRKCI, PRKD1, PRPF40A, PTGS1, PTPRC, PTTG1, RAB11FIP4, RAB1A, RAB20, RAB3B, RAB5B, RAC2, RAF1, RC3H2, RFC4, RFXAP, RGS20, RIPK2, RNF186, RNF213, SCP2, SCYL2, SEMA5A, SFRP1, SFRP2, SH3RF1, SHB, SHH, SHISA9, SKIC8, SLC2A4, SLC4A9, SLIT1, SNAI1, SRC, SRL, STBD1, SUPT20H, TAF9, TAF9B, TARM1, TAS2R5, TEK, TFRC, TMEM259, TOMM22, TRNAU1AP, UBE2L3, UGT1A1, ULK2, USP2, VPS35, WFS1, WNT3A, ZCCHC3, ZFP36L1, ZNF705D

Column: mmc5.xlsx-h_all_v2022_1_Hs_symbols-Unnamed_1096
Genes (117): ABCD4, ACTA2, AIFM1, AKAP17A, ALS2, APOL1, ASH1L, BCL6, BCL7A, BICD1, BMPR2, BRCA1, C7, CACNB2, CALM2, CARS1, CCM2, CCPG1, CD248, CD4, CD44, CHD6, COA1, COQ8A, DEDD, DIABLO, EAF2, EFCAB7, EIF3F, EPPIN-WFDC6, FAAP100, FADD, FATE1, FBXW7, FGF16, FXR2, FZD1, FZD5, FZD9, GFI1B, GNL3L, GOLGA8S, GPRIN2, HMGA2, HS6ST1, HSD17B7, HTRA1, IQGAP1, KCNK17, KDM2B, KRTAP19-8, LAMTOR3, MAP2K6, MAPK1, MAPK9, MEF2C, MICAL1, MTA1, NAT10, NDST2, NHERF4, NLRP2, PARP16, PBX4, PER2, PEX2, PKIA, PLA2G2F, PLA2G5, PLAA, PLK1, POU3F3, PRAMEF15, PRIM2, PRKCB, PTHLH, PTN, PTPRD, RAB2A, RAB43, RAB6A, RAC3, RADIL, RASGRF1, RFC5, ROBO1, ROBO3, ROBO4, RPTOR, SBDS, SCT, SH2D2A, SHLD2, SLC25A18, SLC71A1, SLC7A5, SLIT3, SNCA, SOCS2, SPRR2F, STAT1, STRN, TAF10, TENM2, TENT4B, TERT, TGFA, TMEM120A, TTI2, TWIST1, UBE2N, USP7, VAMP2, VPS35, WASL, WNT1, ZNF586

Column: mmc5.xlsx-h_all_v2022_1_Hs_symbols-Unnamed_1097
Genes (117): ACTN4, ACTR8, ACVRL1, ARMC9, ATP6V0D1, ATP6V1E2, AXL, BID, BMP6, BMPR2, BRK1, C8A, CACNB3, CAMK2A, CAMSAP3, CCDC88A, CCL1, CCN6, CD5, CD84, CDH26, CEP85, CH25H, CHD8, CHMP1B, CHRFAM7A, DDIT4, DDX49, DERL3, EIF3G, ELOVL3, ELP1, FABP9, FAM110C, FASTKD4, FCN3, FRMD4A, FZD6, GDF15, GOLGA8J, HACD3, IL17D, ING3, JAM3, KCNK16, KRTAP19-7, LEF1, LMO3, LOXL3, MAP2K7, MAP4K2, MAPK3, MED29, MEFV, MEGF11, MMP26, NDRG2, NKX3-2, NPLOC4, NRP1, NUP133, PDGFC, PEX2, PI4K2B, PPARA, PRKAG3, PRKAR1B, PROK2, PRR5, PSEN1, PTTG1, RAB37, RAB3A, RALA, RARS1, RASGRF2, RFNG, RGS11, ROCK1, RPRD1B, SDHAF3, SEMA3E, SERPINB12, SETD3, SHB, SLC25A2, SLC25A31, SLC6A20, SNAI2, SOAT1, SOCS1, SOX17, SRCIN1, SREBF1, STARD13, STAT3, STX1A, TAF12, TAX1BP1, TESK1, TGFB1, TGIF2, TM4SF20, TNFSF4, TRIM45, TUBG1, UBE3A, UCKL1, VAMP7, VPS18, VPS9D1, VRTN, WNT5A, ZNF286A, ZNF34, ZNF562, ZRSR2

Column: mmc5.xlsx-h_all_v2022_1_Hs_symbols-Unnamed_1098
Genes (118): ACE2, ACVRL1, AKR1B10, ALS2, AMBRA1, ANAPC1, APH1B, ARID1A, ATP5PB, BAALC, BACH2, BAG4, BIRC6, BMP7, C19orf12, C8B, CASP2, CAT, CCDC92, CCL2, CCN4, CD6, CDK5RAP2, CHMP4C, COLEC12, COP1, CPNE1, CYP26B1, EIF2AK2, EIF3H, FZD7, GALP, GATAD2B, GOLGA8T, HAPLN2, HCN3, HMGA2, IFT140, INTS13, KAT2B, KRTAP5-7, KRTAP9-1, L1TD1, LRRC4C, MAP2K1, MAP3K1, MED10, NAT8, NCOR1, NDEL1, NEIL3, NOG, NTN1, OSTC, PDLIM1, PEX5, PIGX, PKN1, PLCG1, PLEKHG2, PMS1, POLR3B, POU3F4, PPARD, PRKAR2B, PRKCD, PSEN2, PTPRS, RAB13, RAB3B, RAP1A, RBM22, RFK, RGS9, RNF185, ROBO1, RPL5, RTN4, SDCBP, SERPINA6, SETDB2, SFRP2, SHH, SLC25A21, SLC25A40, SLC4A11, SMARCA1, SMARCA2, SOD1, SP3, SPIRE2, SRF, STAT5A, STX3, SUMO1, SYK, SYT15, TARBP1, TASP1, TBX18, TET1, TFAP2A, TGFB2, THAP7, TNFRSF4, TOMM7, TRIM27, TRPM4, TRPV4, TUBA1A, WNT10B, WNT3A, YBX3, ZKSCAN4, ZNF219, ZNF280D, ZNF395, ZNF878

Column: mmc5.xlsx-h_all_v2022_1_Hs_symbols-Unnamed_1099
Genes (119): AIFM1, ALDH1A2, ALG2, ALPK1, ALX4, ANGPTL6, ATP7A, BCL7C, C8G, CACNB4, CACNG8, CALCOCO1, CALM3, CALR, CAPRIN2, CASP3, CCL3, CDK5R1, COQ9, CREB3L1, CXCR5, DCDC2C, DLG5, EIF3I, ELL, ENAH, EPC1, FOXH1, FZD8, GDA, GOLGA8K, GON4L, HLTF, HYAL2, INPP5E, KIF18A, KMT2C, KRIT1, KRTAP4-2, MACROH2A1, MAP2K2, MAP3K5, MAPK11, MCFD2, MED21, MESP1, MFHAS1, MVB12B, NEURL1, NUF2, OR13A1, PAK5, PARD6G, PCDHB16, PDE7A, PLCG2, POLR3E, POU4F1, POU5F1, PPARG, PPP2R5A, PPP3CB, PRKAA1, PRKACA, PRKD1, PRNP, PRSS56, PTPRZ1, RAB27A, RAB3IL1, RAP1B, RASGRF1, RECQL, RFPL1, RIC8A, RNASET2, RNF186, ROBO2, RPL11, RSPO3, SCAF4, SCN3B, SH3BGRL2, SHH, SLC11A1, SLC25A2, SLC25A38, SORL1, SPDYE10, SPNS1, SRMS, STAT5B, STIL, STX4, SYNDIG1, TADA2B, TAF2, TARBP2, TCEA1, TENM2, TFE3, TGFB3, TMPRSS4, TNFRSF11A, TOX, TP53INP1, TRERF1, TRPA1, TRPM7, TRRAP, TTC17, TXN, UBE2O, UCHL1, VPS35, VRK3, XBP1, ZBED3, ZSWIM6

Column: mmc5.xlsx-h_all_v2022_1_Hs_symbols-Unnamed_1100
Genes (120): AKTIP, ARFGAP1, ARHGAP24, ARHGEF2, ASAH2, ATAT1, ATP6V0E1, BAP1, BCL7B, BMPR2, BRAF, BTRC, C9, CACNG7, CACTIN, CAMP, CASR, CC2D1A, CCAR2, CCL3L1, CD7, CDHR2, CEP63, CHST2, CIAPIN1, DDX28, DDX56, EIF3J, EPB41L5, EXOC1, FAM110A, FMNL3, FZD5, GALNT16, GCNT4, GDF3, HAND1, HHATL, HS2ST1, HTR3B, IL17RD, ING3, ITGB1BP1, KMT2D, KMT2E, KRTAP20-1, LEFTY2, LRRC4C, LZTS3, MAP2K3, MEAF6, MEIKIN, MFAP4, MIXL1, MRGBP, MTMR2, MYO3A, NDEL1, NR1I2, OASL, OR5H6, ORAI1, PARVA, PDE8A, PDGFC, POU4F2, PPOX, PRAMEF14, PRKCE, PRKCQ, PRKDC, PROX1, PRPF40A, PSMD10, PURB, RAB27B, RAB4A, RAP1GAP, RASGRF2, RELA, RENBP, RGS1, ROBO1, ROCK1, RORA, RPL37, SEC16B, SERPINF2, SERPINH1, SESN2, SFTPA1, SFTPD, SIPA1, SLC25A11, SLC25A18, SLC4A11, SMARCA4, SOX9, SP6, SPATA31A1, SPATA7, STAT6, STK32B, STXBP1, SYNJ1, TAF4, TFRC, TMEM108, TNFRSF10B, TRIM39, UCHL3, UNK, UTF1, VIPAS39, XPO1, YIF1B, ZNF407, ZNF611, ZNF70, ZNF814

Column: mmc5.xlsx-h_all_v2022_1_Hs_symbols-Unnamed_1101
Genes (117): ACE2, ACTN3, ADAMTS20, ARHGEF2, ARHGEF7, B3GALT4, BCOR, BSG, CACNG6, CCAR1, CCL4, CD40, CD8A, CDC123, CDC45, CEBPA, CENPH, CHD7, CIMIP2B, CNOT12, CNOT6, DRGX, DUOXA1, EDEM1, EDEM2, EFHC2, GPHRA, GRHL2, IMMP2L, INAVA, IST1, KLF4, LYN, MAD1L1, MADCAM1, MAGT1, MAP2K5, MAP2K6, MAP4K4, MARVELD3, MEX3C, MFNG, MFSD2A, MTUS1, NAPB, NCOA3, NEUROD4, NMRK1, NOL3, NRIP3, NTN1, OR52E1, PAQR5, PARD6B, PCGF5, PCID2, PDE9A, PELI1, PLA2G6, PLP1, PLPPR1, POU4F3, PPP2R5C, PRKCG, PRKCZ, PRKDC, PSEN1, PTPN1, PTPN11, RAB4B, RAB5A, RAB7A, RABIF, RAP2A, RARS2, RBFOX1, RBM15, RELN, RGS4, RHNO1, ROBO2, RORA, RORB, RPLP1, SELENOS, SERPINB7, SGTA, SGTB, SH3BP5L, SHTN1, SINHCAF, SMARCB1, SMARCD3, SMURF2, SNAI2, SOCS1, SOX7, SPP1, SSTR4, STBD1, STYK1, TAF5, TGFB1, TGFBR1, TLCD3B, TNFRSF10A, UBE2D1, UFD1, UMODL1, UPF1, URGCP, WDR82, ZFP36, ZFP36L2, ZFP69B, ZNF239, ZNF726

Column: mmc5.xlsx-h_all_v2022_1_Hs_symbols-Unnamed_1102
Genes (119): ANKH, ATAD3B, ATOH8, ATP6V0E1, AVPR1A, BLOC1S5, BMI1, CACNG8, CAPRIN2, CASP3, CASP7, CASZ1, CBFA2T2, CCDC136, CCL5, CCNK, CD40LG, CDK5RAP3, CFAP44, CIITA, COG6, COMMD1, CPNE5, CTDSP1, CUL7, DACT1, DDX21, EGLN1, EXOC2, G6PC2, GABRQ, GFM1, GOLGA6C, H2AJ, HAP1, HDAC4, IL27RA, KRTAP2-3, LARS1, LRFN4, LYAR, MAD1L1, MAGT1, MAP2K6, MARCKSL1, MEAK7, MFHAS1, NCK2, NKRF, NRIP1, NTNG2, OR5H2, OTUD4, PHF10, PI4K2A, PICK1, PLSCR1, PLSCR3, PNPT1, POF1B, PPARA, PPP1CA, PRKAR1B, PRKCD, PRKCI, PRKDC, PSD, PSMA1, RAB24, RAB5B, RAB5C, RAP2B, RBM4B, RET, RGS7, RNF43, ROCK1, RORC, RPS2, RPS3, RRAGD, SEC11C, SERPINB12, SETD7, SH3BGRL, SHARPIN, SIGLEC14, SKIC8, SLC10A7, SLC24A1, SLC39A10, SMARCA2, SMO, SPHK1, SQLE, STAT1, STC1, SUDS3, TAF6, TCF7L1, TGFB1I1, TGFBR2, TRIM25, TRIM39, TRIP12, TRIP13, TRPV4, UBE2D3, UMOD, UQCRB, URI1, VAMP1, VAMP8, WNT3A, YEATS2, ZFP69, ZNF512B, ZNF735, ZNF93

Column: mmc5.xlsx-h_all_v2022_1_Hs_symbols-Unnamed_1103
Genes (118): ADGRB3, AJUBA, ARPC5L, ATRX, AURKAIP1, AURKB, AVPR1B, BAD, BECN1, BRK1, CACNG7, CAD, CAPN2, CCL7, CCM2, CD44, CD8B, CDC50A, CEP70, CHP2, CLEC7A, CNOT8, CSNK1G1, DMAP1, DTNBP1, EED, EMILIN2, F2RL3, FARP2, FBXW7, FGF18, FOSL1, FUBP1, FZR1, GLRA3, GOLGA6D, GRHL3, HACE1, HAND2, HGS, IMPACT, INPP5E, KANSL3, LAPTM5, LYN, MAML2, MAP2K7, MAPKAPK5, MICB, MLEC, MS4A3, MTA3, NAV3, NRIP1, OR4K5, P2RY12, PABPC4, PKIA, PKMYT1, PLEKHB1, PMAIP1, PPARD, PPIA, PPP1R9B, PRKCA, PRKCE, PRKCZ, PRKD1, PRKG1, PRLR, PSMA1, PSMA2, PTPN2, QARS1, RAB6A, RAC1, RASGRF1, RCVRN, RFC1, RFX8, RGS10, ROCK2, ROM1, RPA1, RPS3, SCLY, SEMA4C, SERPINB11, SF3B5, SGK1, SIAH1, SLC25A2, SLC41A2, SMARCA4, SMARCC1, SMTN, SNAP25, SQSTM1, SRC, STAT2, STK11, SUMO1, SYT8, TAF3, TAF7, TGFB2, THBS1, TIGAR, TMEM129, TUBB8B, UBE2I, UNG, UQCRC1, USP26, VAMP2, YEATS4, ZNF490, ZSCAN32

Column: mmc5.xlsx-h_all_v2022_1_Hs_symbols-Unnamed_1104
Genes (118): AXIN2, AXL, BCL2, BCR, BDP1, BRIX1, CACNG6, CAMKV, CAPG, CARTPT, CASP8, CCDC68, CCL8, CD9, CDA, CDC16, CLEC7A, CSDE1, DENR, DEPDC1B, DOT1L, EIF2A, EIF2AK2, EOMES, ESX1, EXOC1, GBA2, GBF1, GCM1, GOLGA8M, GOLGA8S, GOLGB1, HASPIN, INO80, INO80B, INS, IQGAP1, JAM3, KIAA0319, KRT76, LACRT, LRRTM4, MAPK1, MAPK3, MARCO, MIF, NCOA5, NDC1, NOLC1, NSUN5, ONECUT2, OR2H2, OVOL2, PAPLN, PDSS2, PIGQ, PKDCC, PML, PMS2, PPARG, PPIB, PRKCQ, PRKG2, PRNP, PSEN1, PSMA3, PTPRA, RAB13, RAB44, RABGGTA, RAC2, RB1, RFC2, RGS16, RIOK3, RMND1, ROCK2, RPA2, RPL23, RPS19, RPS6KA4, SIRT7, SLAMF8, SLC10A7, SLC52A1, SMARCC2, SMYD3, SNX21, SOD1, SOHLH2, SORBS2, SPATA20, SRD5A1, ST3GAL4, STEEP1, STK3, STRADB, SULT1A3, SUMO1, TAF9, TAOK2, TBC1D14, TCL1A, TGFB3, THAP11, TMEM120A, TMEM63B, TOMM40L, TSPO, UBP1, UQCRC2, USP4, VAMP7, VCL, ZBTB10, ZNF608, ZNF626, ZPR1
